Paper: PMC5413199
Source: Rummagene, which extracts columns of genes from supplementary tables. Genes are given as human symbols even where the study used another organism, and not in the table's order.

Column: main.nxml--Core_B-cell_gene_module; mmc2.xlsx-CORE_PROBES_TO_MEAN-GENE_SYMBOL
Caption: as a core B-cell gene module representing a subset of known B-cell genes (see **Table 2**)  Gene Symbols and the Corresponding Illumina Microarray Probe IDs Representing the Core B-Cell Gene Module, Non-correlating B-Cell Gene List, and the Extended Core B-Cell Gene ModuleGeneAll probes from core B-cell gene module plus the followingAFF3ALS2CR13BASP1BTKC22ORF13C4ORF34CD24CD74CD79ACNTNAP2CXXC5CYBASC3FAIM3FCRLAGGA2HLA-DQB1HLA-DRB4KIAA0746LYNMARCKSMDS028NAPSBPLCG2PTPN6SEMA4BSIDT2SNX2SWAP70SYKTLR10
Genes (24): ADAM28, ALOX5, BACH2, BANK1, BCL11A, BLK, CD19, CD22, CD37, CD40, CD72, CD79A, CXCR5, FCER2, GNG7, HHEX, HLA-DOB, HLA-DQA1, OSBPL10, PNOC, RASGRP3, SPIB, TCL1A, VPREB3

Column: main.nxml--Extended_core_B-cell_gene_module
Genes (21): ABCB4, BACH2, BLNK, CCR9, CD180, CD1C, CD40, CD79B, COCH, CR2, EAF2, FCGR2B, FCRL2, MEF2C, MS4A1, P2RX5, P2RY14, RALGPS2, RNASE6, SCN3A, TNFRSF17

Column: main.nxml--Unnamed_4
Genes (26): AFF3, BASP1, BTK, CD24, CD74, CD79A, CNTNAP2, CXXC5, CYB561A3, FAM117B, FCMR, FCRLA, GGA2, HLA-DQB1, HLA-DRB4, ITFG2, LYN, MARCKS, PLCG2, PTPN6, SEMA4B, SIDT2, SNX2, SWAP70, SYK, TLR10

Column: mmc2.xlsx-UNION_BINDEA_NEWMAN_B-CELL_LIST-GENE_SYMBOL
Caption: B-cell gene lists, showed the strongest correlation to ΔVh:Cd (corr. -0.56; P = 2.5E-07) (**Supplementary Table 2**)  Supplementary Table 2
Genes (43): ABCB4, ADAM28, ALOX5, BACH2, BANK1, BCL11A, BLK, BLNK, CCR9, CD180, CD19, CD1C, CD22, CD37, CD40, CD72, CD79A, CD79B, COCH, CR2, CXCR5, EAF2, FCER2, FCGR2B, FCRL2, GNG7, HHEX, HLA-DOB, HLA-DQA1, MEF2C, MS4A1, OSBPL10, P2RX5, P2RY14, PNOC, RALGPS2, RASGRP3, RNASE6, SCN3A, SPIB, TCL1A, TNFRSF17, VPREB3

Column: mmc2.xlsx-GLOBAL_PROBES_TO_MEAN-GENE_SYMBOL
Caption: B-cell gene lists, showed the strongest correlation to ΔVh:Cd (corr. -0.56; P = 2.5E-07) (**Supplementary Table 2**)  Supplementary Table 2
Genes (751): ABLIM1, ACTG1, ACTR10, ACTR6, ADAM19, ADAM28, ADSL, AFF3, AGO1, AKAP13, AKIRIN1, AKTIP, ALDOA, ALOX5, AMZ2, ANAPC4, ANKRD12, ANKRD49, ANXA1, ANXA11, ANXA2, ANXA2R, APEX2, APOBEC3F, ARF4, ARHGAP15, ARHGAP17, ARHGEF2, ARID5B, ARL6IP1, ARL6IP5, ARMH3, ARPC2, ASNS, ATAD1, ATG14, ATP5F1C, ATP5F1D, ATP5ME, ATP5MG, ATP6V0A1, ATP6V0C, ATP6V1D, ATP6V1E1, ATRAID, B4GALT1, BACH2, BANK1, BASP1, BCKDK, BCL11A, BCL2, BCL6, BFAR, BIRC2, BIRC3, BLK, BLOC1S6, BLZF1, BNIP3, BOLA3, BRI3BP, BRIX1, BTG2, BTK, C12orf43, C2CD5, C8orf76, CAMK1D, CAPZA2, CAPZB, CASP1, CASP2, CASP3, CASP4, CATSPER2, CBL, CCBE1, CCDC25, CCDC32, CCND2, CCNH, CCR2, CCR6, CCT2, CCT8, CD19, CD22, CD226, CD24, CD37, CD3D, CD4, CD40, CD40LG, CD46, CD69, CD72, CD74, CD79A, CD79B, CD99L2, CDCA7L, CDK7, CEBPZ, CEMIP2, CEP19, CFAP74, CHAMP1, CHCHD10, CHCHD7, CHRNA5, CIAO1, CISD1, CKLF, CLDND1, CLEC2B, CLK1, CLPTM1, CMC2, CMTM7, CNDP2, CNN2, CNOT1, CNOT6, CNPY3, CNTNAP2, COA8, COMMD8, COPA, COPS4, COPS5, COQ10A, CORO2A, COX20, COX6C, COX7A2, CRBN, CREB1, CRK, CRKL, CRLS1, CRTAP, CRYZ, CSE1L, CSK, CSTF3, CTDSP2, CTSA, CTSZ, CUTA, CWF19L1, CXCR5, CXXC5, CYB561A3, CYB5R3, CYFIP2, DAD1, DBNDD1, DBNDD2, DBNL, DCAF7, DCAKD, DCTN1, DCTN6, DCUN1D4, DDX1, DDX5, DDX51, DEDD, DEGS1, DENND11, DHX15, DIP2B, DLD, DMTF1, DNAJC14, DNAJC8, DOP1B, DPM1, DRC2, DUSP12, DUSP19, DYNLT1, DYNLT3, EBF1, EDEM1, EEF1G, EEF2, EID2B, EIF3E, EIF4A2, ELF4, ELOC, ELP2, EMC4, ENPP4, ENTREP3, ENY2, EP300, EPN1, ERAP2, ERCC1, ERGIC3, ERP29, ETFB, EWSR1, EXO5, EXOSC1, FAM117B, FAM217B, FAM53B, FBXO33, FCAR, FCER2, FCMR, FCRLA, FGD2, FKBP14, FMC1, FOXJ3, FOXN2, FOXN3, FOXO1, FOXO3, FTO, GALNT3, GBP1, GBP2, GCNT1, GEMIN4, GFOD1, GGA1, GGA2, GHITM, GID8, GIMAP4, GIMAP7, GLB1, GLRX, GLTP, GMFG, GMIP, GNA12, GNB1, GNB5, GNG7, GNL3, GNPDA2, GPR183, GPR65, GPSM3, GRB2, GRIPAP1, GRSF1, GTF2B, GTF2F1, GTF2H5, GUCD1, GZMA, H2AZ1, HACL1, HENMT1, HERC4, HERPUD1, HHEX, HIGD1A, HLA-DMA, HLA-DMB, HLA-DOA, HLA-DOB, HLA-DPB1, HLA-DQA1, HLA-DQB1, HLA-DRB3, HLA-DRB4, HNRNPA0, HNRNPD, HNRNPU, HSD17B7, HSH2D, HSP90AA1, HSP90AB1, HSPA14, HSPA8, HYPK, ICMT, ICOS, IFI44, IFNLR1, IGLL1, IL10RB, IL12RB1, IL13RA1, IL17RD, IL18RAP, IL4R, IL7R, INTS12, INTS9, IRAK1, IRF8, ISG20, ISG20L2, ITFG2, ITGAE, ITK, ITM2A, ITPR1, ITPRIP, JADE1, JUND, JUP, KANSL2, KAT6A, KCNH6, KEAP1, KHDRBS1, KIF2A, KLF6, KLHL12, KLHL8, KLRB1, KLRD1, KLRF1, KMT2A, KNTC1, KPNA6, LAMP2, LAMTOR3, LARGE1, LARP7, LAT2, LDHB, LHPP, LLPH, LMOD3, LPAR5, LPAR6, LPXN, LRRFIP1, LSM1, LSM14A, LSM3, LSM5, LTB, LTN1, LYAR, LYL1, LYN, MAD2L1, MAL, MANEA, MAPK1IP1L, MAPK6, MARCKS, MARCKSL1, MARF1, MATR3, MAZ, MBD4, MCEE, MDH1, MED6, METTL13, METTL21A, MFAP1, MGAT4A, MIA2, MIDEAS, MIER1, MINDY1, MKNK2, MLEC, MOB3B, MRPL13, MRPL33, MRPL36, MRPL54, MRPS18B, MRPS18C, MRPS22, MSN, MT1F, MTF1, MTHFD2, MTIF3, MTMR3, MTSS1, MX1, MYL6, MYNN, MYO3B, N4BP2L2, NAA38, NAE1, NAGPA, NCF1, NCK1, NCK2, NCOA3, NCSTN, NDUFA3, NDUFAF5, NDUFB2, NDUFB3, NDUFB8, NDUFS3, NDUFS4, NGDN, NIBAN3, NIF3L1, NKIRAS2, NME4, NOL11, NOL6, NOP10, NOP58, NOSIP, NOTCH2, NSMCE4A, NUAK2, NUBPL, NUCB2, NUDT3, OAS2, OAS3, OCIAD1, ODF2L, OGT, ORC5, OSBPL10, OTUB1, P2RX5, PABPC4, PAFAH2, PAK2, PAXBP1, PCBP2, PDCD4, PDLIM1, PDPK1, PDPR, PDXK, PER2, PGLS, PHAX, PHF20L1, PHF5A, PIGA, PIN1, PKM, PLCG2, PLEKHA2, PLPP5, PLRG1, PNOC, POC5, POFUT1, POLR1H, POLR2H, POMP, POU2AF1, POU2F1, PPIL3, PPP1R16B, PPP1R18, PPP1R2, PPP2R1A, PPP2R3C, PPP6R2, PPWD1, PRDX1, PRDX3, PRICKLE1, PRIM1, PRKCB, PRKCSH, PRORP, PSMA1, PSMA4, PSMA5, PSMA6, PSMB3, PSMC1, PSMC2, PSMC4, PSMC6, PSMD12, PSMD7, PSME3, PTGR2, PTOV1, PTPN4, PTPN6, PTS, PTTG1, PWP1, PYCARD, PYHIN1, R3HDM4, RAB11FIP1, RAB22A, RAB27A, RAB29, RAB5B, RAB8A, RABGGTB, RAD23A, RAD23B, RANBP6, RARS1, RARS2, RASGRP3, RASSF2, RB1CC1, RBBP5, RCBTB2, RCN2, RESF1, RFTN1, RGS1, RGS19, RHBDD2, RINT1, RIOK3, RIPOR2, RNPEPL1, RPF2, RPL36, RPL7L1, RPP40, RPS15, RPS2, RPS23, RPS27L, RRM1, RSL1D1, RSL24D1, RSRC2, RUBCNL, RUNDC1, RWDD1, SAMD3, SAMSN1, SARNP, SAV1, SCAF11, SCO1, SCPEP1, SEC22A, SEC61G, SELENON, SEMA3E, SEMA4B, SERF1A, SERTAD2, SETBP1, SF3A1, SF3B1, SF3B2, SF3B6, SH2D1A, SHISA5, SHMT2, SHROOM4, SIDT1, SIDT2, SIGLEC10, SIN3A, SIVA1, SKIC3, SLC15A3, SLC25A12, SLC25A36, SLC25A51, SLC30A9, SLC35A1, SLC35E1, SLC35E3, SLC41A3, SLC4A7, SLC66A3, SLIRP, SMAP2, SMARCB1, SMARCC1, SMARCC2, SMARCD1, SMG7, SMIM14, SMYD2, SNRPB2, SNRPG, SNRPN, SNURF, SNX17, SNX2, SOD1, SP140, SPI1, SPIB, SPINT2, SPTLC1, SRGN, SRP19, SRP54, SRSF7, SS18L2, ST13, ST3GAL1, STAT4, STAT5A, STK40, STMN1, STX5, SULT1A1, SUMO3, SWAP70, SYK, SYPL1, SYVN1, SZRD1, TACC1, TAF9B, TAGAP, TAPBP, TAX1BP1, TBC1D15, TBC1D31, TBC1D9, TBCE, TBK1, TBL1X, TCF3, TCF7, TCL1A, TDP1, TDRD1, TECR, TENT5A, TENT5C, TFRC, THAP12, THEMIS, THOC7, THUMPD1, THYN1, TLR10, TLR7, TM9SF4, TMCO1, TMED10, TMEM109, TMEM126B, TMEM131, TMEM156, TMEM17, TMEM258, TMEM59, TMEM71, TMX1, TNFRSF13C, TNFSF15, TOMM20, TOR1AIP1, TP53, TPP1, TPRG1L, TRAF3IP2, TRAK1, TRAT1, TRIM13, TRIM28, TRIM44, TRMT13, TSEN15, TSPAN13, TSPAN3, TSPAN33, TTPAL, TULP4, TVP23B, TXN, TXNDC12, TXNDC17, UBA1, UBA52, UBC, UBE2I, UBL5, UBQLN2, UCP2, UNC93B1, URI1, UROD, USP14, USP16, USP49, UTP6, UVRAG, VAMP5, VARS1, VCP, VDAC3, VPREB3, VPS29, WARS1, WASF2, WBP11, WBP2, WDR5, WDR75, WDR82, WSB1, WWP1, XRCC2, YBX3, YOD1, YRDC, ZBED1, ZBTB20, ZBTB33, ZC3H15, ZCCHC17, ZDHHC6, ZHX2, ZMAT3, ZMYM2, ZMYND11, ZNF14, ZNF160, ZNF22, ZNF275, ZNF296, ZNF32, ZNF394, ZNF395, ZNF451, ZNF483, ZNF518A, ZNF549, ZNF577, ZNF581, ZNF672, ZNF682, ZNF69, ZNF700, ZNHIT3, ZRANB2, ZWILCH

Column: mmc1.xlsx-Gene_Symbols-LAMP3
Caption: cancer.35 All gene lists used to analyze the CeD data set are shown in **Supplementary Table 1**  Supplementary Table 1
Genes (25): ABCB4, ABCC4, ABHD2, ABT1, ACAP1, ADARB1, ADCY1, AKT3, ALPL, ANP32B, APOL3, AQP3, ASPSCR1, ATG7, B3GAT1, BCL11B, BST2, CALD1, CD1A, CD79A, IL17RA, MARCHF6, NPR1, S1PR5, VEGFC

Column: mmc1.xlsx-Gene_Symbols-OAS3
Caption: cancer.35 All gene lists used to analyze the CeD data set are shown in **Supplementary Table 1**  Supplementary Table 1
Genes (25): ACACB, ADAM28, ALDH1B1, ANKRD55, ASF1A, ATF7IP, BACH2, BIRC5, BMP4, BTG3, CALB2, CAV1, CCR2, CD160, CD163, CD1B, CD2, CD93, CTSW, CXCR5, HLA-C, LPCAT4, PPFIBP2, RORC, TLE5

Column: mmc1.xlsx-Gene_Symbols-Unnamed_3
Caption: cancer.35 All gene lists used to analyze the CeD data set are shown in **Supplementary Table 1**  Supplementary Table 1
Genes (23): ALOX5, APOL3, ATF2, ATM, BCL11A, CD1C, CD28, CD38, CD68, CDC25C, CDH17, CDK5R1, CPA3, CREB5, DDX17, DHRS2, DUSP2, FEZ1, GTF3C1, JCHAIN, KANK2, MADD, TRMO

Column: mmc1.xlsx-Gene_Symbols-Unnamed_4
Caption: cancer.35 All gene lists used to analyze the CeD data set are shown in **Supplementary Table 1**  Supplementary Table 1
Genes (23): ATL2, BACH2, BATF, BLK, CASP8, CAT, CD1E, CD3D, CD84, CDC7, CHI3L2, COL3A1, CRISPLD2, CTSG, EEF1A2, EWSR1, GNLY, GZMB, IL2RG, MPPED1, PGGHG, TARP, TMEM259

Column: mmc1.xlsx-Gene_Symbols-Unnamed_5
Caption: cancer.35 All gene lists used to analyze the CeD data set are shown in **Supplementary Table 1**  Supplementary Table 1
Genes (23): BANK1, BCL11B, BCL2, BLNK, CAMLG, CD28, CD3E, CDC14A, CENPF, CLC, CLEC10A, COL8A2, CSF3R, CTLA4, CXCL13, CXCL8, ELANE, F12, FBLN1, FLI1, GZMA, IL21R, MUC3B

Column: mmc1.xlsx-Gene_Symbols-Unnamed_6
Caption: cancer.35 All gene lists used to analyze the CeD data set are shown in **Supplementary Table 1**  Supplementary Table 1
Genes (23): BCL2A1, BLK, CARF, CCR9, CD3G, CDC5L, CEP68, CSF1R, CXCR6, CYBB, CYP4F3, DDX50, DOK5, EPN2, FKBP4, GDPD5, GZMH, HEY1, HPGD, IGFBP7, KIR2DL3, LAX1, TRAPPC9

Column: mmc1.xlsx-Gene_Symbols-Unnamed_7
Caption: cancer.35 All gene lists used to analyze the CeD data set are shown in **Supplementary Table 1**  Supplementary Table 1
Genes (23): CCL5, CD19, CD6, CD8A, CTNS, CXCR5, DHFR, DPP4, FAM111A, FCAR, FDX1, FGF18, GALC, H4C12, IFT38, IGF2, KIR2DS5, KIT, KLRB1, MEFV, MGP, PIM2, XCL1

Column: mmc1.xlsx-Gene_Symbols-Unnamed_8
Caption: cancer.35 All gene lists used to analyze the CeD data set are shown in **Supplementary Table 1**  Supplementary Table 1
Genes (19): CCND2, CD180, CD72, CD8B, CD96, CYLD, DUSP5, EVI5, F13A1, FCGR3B, GM2A, GNAS, HES1, ICA1, ITGB4, KIR3DL1, KLRD1, MYLK, POU2AF1

Column: mmc1.xlsx-Gene_Symbols-Unnamed_9
Caption: cancer.35 All gene lists used to analyze the CeD data set are shown in **Supplementary Table 1**  Supplementary Table 1
Genes (20): CCR2, CD19, COCH, DNAJB1, ELAPOR1, GATA3, GGT1, GIMAP5, GSTT1, H1-2, JAG2, KIR3DL2, KLRF1, ME1, NFATC4, NFIB, PPP4R3A, SRSF10, TNFRSF17, VWA5A

Column: mmc1.xlsx-Gene_Symbols-Unnamed_10
Caption: cancer.35 All gene lists used to analyze the CeD data set are shown in **Supplementary Table 1**  Supplementary Table 1
Genes (21): CCR7, CD1C, CD27, CR2, DOCK9, FLT3LG, FPR1, GOLGA8A, GSTA4, IFNG, IL5RA, ITM2A, KIR3DL3, KLRK1, LDB3, LMAN2L, LRFN4, MAF, PLPP3, PRG2, PTGDS

Column: mmc1.xlsx-Gene_Symbols-Unnamed_11
Caption: cancer.35 All gene lists used to analyze the CeD data set are shown in **Supplementary Table 1**  Supplementary Table 1
Genes (20): CD160, CD22, FCRL2, FOXP1, FPR2, GADD45A, HELLS, ICOS, IL12RB2, KBTBD11, LCK, MAGEH1, MFAP2, MS4A6A, NKG7, PMEPA1, PTGS1, RAI14, RGS5, TBC1D5

Column: mmc1.xlsx-Gene_Symbols-Unnamed_12
Caption: cancer.35 All gene lists used to analyze the CeD data set are shown in **Supplementary Table 1**  Supplementary Table 1
Genes (18): CD2, CD37, CDK16, FYB1, GNG7, GZMM, ITM2A, KCNH2, LAIR2, LRP8, MCM3AP, NCALD, NUDT9, RORA, SCARB2, SIGLEC6, SPARCL1, TBCD

Column: mmc1.xlsx-Gene_Symbols-Unnamed_13
Caption: cancer.35 All gene lists used to analyze the CeD data set are shown in **Supplementary Table 1**  Supplementary Table 1
Genes (18): CD244, CD40, EZR, HLA-DOB, HNRNPH1, HPSE, KLF9, LIMA1, LRRN3, PASK, PDXK, PRKCQ, PSMD4, RHOD, RUNX3, SULT1C2, TAGLN, TPSAB1

Column: mmc1.xlsx-Gene_Symbols-Unnamed_14
Caption: cancer.35 All gene lists used to analyze the CeD data set are shown in **Supplementary Table 1**  Supplementary Table 1
Genes (17): CD247, CD72, HLA-DQA1, INPP4B, LEPROTL1, LRBA, LTA, NEIL3, POMT1, PREP, RCOR3, SGMS1, SH2D1A, SIGIRR, SLC1A5, SLC30A5, TPM1

Column: mmc1.xlsx-Gene_Symbols-Unnamed_15
Caption: cancer.35 All gene lists used to analyze the CeD data set are shown in **Supplementary Table 1**  Supplementary Table 1
Genes (15): CD28, CD79A, CXCR2, KLF12, LIME1, NAP1L4, PMCH, PTPN13, RNASE2, SGCB, SKAP1, SLC26A6, SLC27A5, SPN, WASL

Column: mmc1.xlsx-Gene_Symbols-Unnamed_16
Caption: cancer.35 All gene lists used to analyze the CeD data set are shown in **Supplementary Table 1**  Supplementary Table 1
Genes (15): CD300A, CD70, CD79B, KAT6A, LILRB2, MEF2C, NUP107, PTGIS, SGMS1, SH3TC1, SIAH1, SLC7A8, TEAD4, TRAT1, ZBTB16

Column: mmc1.xlsx-Gene_Symbols-Unnamed_17
Caption: cancer.35 All gene lists used to analyze the CeD data set are shown in **Supplementary Table 1**  Supplementary Table 1
Genes (12): CD3D, CR2, MGAM, MS4A1, PHF10, PPP1R2, SIRPG, SMAD2, SYNJ1, TRIM29, XCL1, ZBTB32

Column: mmc1.xlsx-Gene_Symbols-Unnamed_18
Caption: cancer.35 All gene lists used to analyze the CeD data set are shown in **Supplementary Table 1**  Supplementary Table 1
Genes (11): CD3E, EAF2, MME, OSBPL10, PPP2R5C, PRF1, SMAD1, SNRPD1, TGIF1, VSNL1, XCL2

Column: mmc1.xlsx-Gene_Symbols-Unnamed_19
Caption: cancer.35 All gene lists used to analyze the CeD data set are shown in **Supplementary Table 1**  Supplementary Table 1
Genes (11): CD3G, FCER2, MAP3K1, PDE4B, PNOC, PRR5, RPA1, ST8SIA1, TIPARP, WDHD1, ZNF205

Column: mmc1.xlsx-Gene_Symbols-Unnamed_20
Caption: cancer.35 All gene lists used to analyze the CeD data set are shown in **Supplementary Table 1**  Supplementary Table 1
Genes (9): CD4, FCGR2B, KMT2A, RBM3, S100A12, SCN3A, SEC24C, STK39, TKTL1

Column: mmc1.xlsx-Gene_Symbols-Unnamed_21
Caption: cancer.35 All gene lists used to analyze the CeD data set are shown in **Supplementary Table 1**  Supplementary Table 1
Genes (8): CD40LG, FCRL2, NEFL, SF1, SLC22A4, SLC25A12, SPIB, THADA

Column: mmc1.xlsx-Gene_Symbols-Unnamed_22
Caption: cancer.35 All gene lists used to analyze the CeD data set are shown in **Supplementary Table 1**  Supplementary Table 1
Genes (8): CD5, GNG7, NFATC3, SLC25A37, SRSF7, TCL1A, TOX, UBE2L3

Column: mmc1.xlsx-Gene_Symbols-Unnamed_23
Caption: cancer.35 All gene lists used to analyze the CeD data set are shown in **Supplementary Table 1**  Supplementary Table 1
Genes (6): CD6, HHEX, NMT2, TBCC, TNFRSF17, YME1L1
